Paper: PMC12064821
Gene lists read by software from the paper's tables and supplementary files (Rummagene). Names were converted to human gene symbols, whatever the organism studied; row order is not kept.

Column: 41598_2025_Article_99346.nxml-Table_10-Task
Genes (5): C2 C3 C4A C5 C6
